Paper: PMC6566412
Source: Rummagene, which extracts columns of genes from supplementary tables. Genes are given as human symbols even where the study used another organism, and not in the table's order.

Column: ijms-20-02493.nxml--Name
Genes (6): ASIP CREB1 GAPDH MITF TYR TYRP1
